Paper: PMC3281492
Gene lists read by software from the paper's tables and supplementary files (Rummagene). Names were converted to human gene symbols, whatever the organism studied; row order is not kept.

Column: v1.xml-Table_1-gene_name
Genes (24): CADM1, CALD1, COL11A1, COL1A1, COL3A1, COL9A3, CRIP1, DCDC2, FAM133A, GFRA1, HSPA1A, KRT19, L1CAM, LVRN, MET, NAP1L3, NTM, PDE1C, PPP2R2B, S100A4, SEMA5A, SLC38A4, SOX4, TMEM47

Column: v1.xml-Table_1-gene_name_1
Genes (24): BEX5, C4BPB, CBX5, CCNE2, CPPED1, CYBA, FGF1, FZD6, GALNT3, GIPC2, GPNMB, GRM5, HOXB8, KCTD12, LOX, LOXL1, MAGEC2, MKX, NXPH2, PCDHB5, PPME1, SLC18A3, TNNC1, TPTE

Column: v1.xml-Table_2-Gene_Name
Genes (20): ANKRD36B, ASPN, COL11A1, COL14A1, COL1A2, DCN, DLC1, HSPD1, ITGBL1, MPPE1, OGN, PDZD2, PLAGL1, PLCE1, PPFIBP1, PTN, S100A10, SFRP2, SFRP4, SYNPO2
